Paper: PMC13755413
Source: Rummagene, which extracts columns of genes from supplementary tables. Genes are given as human symbols even where the study used another organism, and not in the table's order.

Column: 41467_2026_69325_MOESM3_ESM.xlsx-SData_3-Unnamed_1
Genes (5): DENR, SFPQ, TCERG1, ARFGAP2, NUCB2

Column: 41467_2026_69325_MOESM3_ESM.xlsx-SData_4-Unnamed_1
Genes (45): NMB, EPC1, CLEC2D, PLEKHA3, CAMK2G, CEP57, USP1, TPGS2, RSRC2, C15orf40, AUH, YTHDF2, ANKRD12, SOD2, TTC3, ZFAND2A, IL32, DOCK8, NSRP1, RPAIN, CCDC66, KIF2A, SUPT3H, OCEL1, MBNL1, NFIC, CARD8, SNRPB2, JMJD1C, OPTN, SYTL3, MLEC, ZNF721, CDC42SE2, YBEY, DPY30, CD27, S1PR1, FYB1, NKTR, CEP20, ZMYM5, ZEB2, LZIC, TMEM120A

Column: 41467_2026_69325_MOESM3_ESM.xlsx-SData_7-Supplementary_Table_7_Number_of_RNA-binding_proteins_RBPs_affected_by_independent_cis-sQTL_SNPs_in_each_cell_type
Genes (130): FXR1, HNRNPAB, FUS, G3BP1, RC3H1, KHSRP, AGO1, RBM14, EIF4A3, ELAVL1, G3BP2, ZRANB2, SNRNP70, SRSF2, HNRNPLL, RBM41, ZNF638, SNRPA, PCBP2, RBM6, SRSF7, DHX9, MATR3, SAMD4A, RBM4, U2AF2, ANKHD1, HNRNPA2B1, HNRNPF, IGHMBP2, PABPC4, AGO2, SRSF9, SRSF6, HNRNPA1, OAS1, PCBP1, SUPV3L1, PABPC1, PPRC1, RALY, HNRNPU, KHDRBS1, PTBP2, SYNCRIP, RBM25, KHDRBS2, RBM5, NONO, ACO1, SF1, HNRNPA0, SSB, YTHDC1, SRP19, HNRNPK, HNRNPC, HNRNPM, DAZAP1, SNRPB2, GRSF1, SRSF4, ENOX1, NELFE, TARDBP, QKI, MBNL1, DHX58, SRSF11, SRSF5, ZC3H10, PPIE, IFIH1, SRP68, NXF1, FMR1, SRSF10, CNOT4, CELF1, YBX1, HNRNPH2, IGF2BP2, RBM8A, AKAP1, SFPQ, RBMS3, PTBP1, ZCRB1, FXR2, CELF4, HNRNPH3, CELF6, PUM2, CPEB2, SART3, SRSF1, RBFOX2, RBM42, SRP54, HNRNPD, ERI1, PUM1, PABPN1, SRSF3, RBM3, IGF2BP3, HNRNPDL, DDX19B, CELF2, SRP14, ZFP36L2, HNRNPL, CSTF2, HNRNPH1, RBMX, TRA2B, EIF4B, HNRNPA3, ZFP36, CPEB4, RBM28, ZNF346, RBFOX1, TIA1, RBMS1, TUT1, HNRNPA1L2, TRA2A, ADAR, TIAL1

Column: 41467_2026_69325_MOESM3_ESM.xlsx-SData_9-Unnamed_2
Genes (33): RBMS3, SRSF10, KHDRBS2, RBMX, YTHDC1, CELF1, ELAVL1, PABPC1, RBFOX1, HNRNPA0, SRP14, ZFP36L2, RC3H1, RBM41, SAMD4A, CELF4, AKAP1, CELF6, IGF2BP3, HNRNPC, HNRNPLL, TIA1, SUPV3L1, HNRNPL, FXR2, IGF2BP2, SSB, SYNCRIP, RBM6, IGHMBP2, IFIH1, HNRNPDL, SART3

Column: 41467_2026_69325_MOESM3_ESM.xlsx-SData_11-Unnamed_2
Genes (10): IFITM3, FAM228B, DNAJC15, HLA-DMA, C15orf40, EIF3M, HVCN1, TNRC6B, RASGRP2, HLA-DQA1

Column: 41467_2026_69325_MOESM3_ESM.xlsx-SData_13-Unnamed_2
Genes (65): VMO1, EIF3M, HLA-DQB1, GSAP, FYB1, RBAK-RBAKDN, CSTB, MZT2A, HLA-DQA1, TRPT1, CTSW, VAMP5, HLA-DPA1, RBIS, MICA, TXK, TNRC6B, SUPT3H, TPGS2, OGFOD3, LINS1, LSM8, EIF5B, CENPK, PSTPIP1, HLA-DMA, NSA2, HAGH, CAST, SMDT1, ATP5MK, MIX23, ZSWIM7, ATP5IF1, RBL2, ZNF138, IFITM3, SRGN, PRDX5, COX14, HLA-DPB1, CD55, IFITM2, ARPC5, PCED1B, BTN3A2, UQCRH, CELF2, FDPS, SP140, HLA-F, HLA-DRB5, TOMM7, XCL1, HLA-C, PPP3CC, ILF3, FKBP11, SAT2, ACOT8, ITGB2, NDUFB1, PTPN4, DNAJC15, YWHAZ
